Gene lists read by software from the paper's tables and supplementary files (Rummagene). Names were converted to human gene symbols, whatever the organism studied; row order is not kept.

Genes (384): GRIK2 DUSP6 TSPAN12 ITGA1 TRIAP1 FUT9 SOD2 TNFAIP8 HEXIM1 PLAT MCM4 CHRAC1 DGKB ATP8A1 TBC1D4 KIF24 ROCK1 TMOD1 POPDC2 FKBP5 KAT2B CTBP2 PSEN2 FZD4 HS2ST1 MFSD6 FBXO32 UBE3B GAREM1 EPAS1 KCNG1 FBLIM1 PLEKHG5 CRTC1 PAM STMN2 CRCP DEPDC1 EPHA6 KLHL23 ANK3 ERO1A INSM2 TOM1L2 LOX SVIL MCC GRIA2 GINS4 UBAP2L PRELID2 ANXA4 SYNE1 PGF HACD1 EIF3F ARRDC3 ARHGAP29 TMTC3 VWA5B2 GJA1 SGK1 SCN2A TRAM1L1 GMNN ARAP1 ADAMTS5 SPATA18 FAXDC2 MCF2L FHL1 CDON C1D HASPIN DENND4A SCG2 PDE7B PSIP1 CEP152 IER5 EEPD1 NCAM2 B3GNT4 TMX4 DIPK2A TMTC2 ST6GAL2 RXRA CDH11 NRG1 CYB561 RORA TRIM2 LRP1B RET SYTL1 LIF DOCK10 TAGLN2 CPEB4 FAT4 POLD3 RRM1 FKBP3 GPR22 CEP135 PRMT1 MYLK ADAMTS3 PLCL1 MNT NFIB DNAI1 DCN LMO1 TTLL12 EDN2 LIN54 RELN LPAR1 NCAPG RAB11FIP4 RTKN2 WWP2 UNC5C RAP2A TRNAU1AP PSD3 TBC1D1 PIP4K2A CHGA SPRY1 STT3B RPA3 RYR2 RRAS2 FNIP2 NCALD RARA PTX3 ZBTB18 SLC8A1 WDR76 STAT3 SMCO4 MTAP HAUS8 CBR4 GRM8 BTG3 PTCH1 MYH10 XRCC2 SDK1 DOCK5 PAQR6 GUCY1A1 MKI67 MTDH PTMA LGR5 TTL GPC6 FLCN KDM6B PAICS NELL1 PDGFRA NRXN1 EVPL IPMK MMP2 SESN3 FAM89A UROS FRAS1 NPY KITLG BOC CSPG4 PPARGC1A VPS37D CDCA7 RIMBP2 SDC3 POLR3G IBTK ADD3 RGL2 C4orf46 PRSS35 MAP6 HDGF TAOK3 GPR68 FAABTP SCD MEMO1 DCP1B ARID3A DLC1 NRCAM RUNX1T1 DNMT1 GCDH REPS1 KDELR3 ACOT11 SGIP1 PPP2R2B AKAP6 FAT3 ENOX1 USP13 SOCS6 CDKN3 ARHGEF3 ARL6IP6 RPL22L1 LUM FHIP1A PRKCE CCDC85C ASTE1 PARD3B VASN LIMCH1 TENM3 CTSC BET1 STMN1 PHACTR2 SCLT1 LOC389831 RNASEH2B CDCA2 YPEL2 RTBDN ANTXR2 CDH7 BORA NEIL3 MAP2K6 SRSF2 AKT2 CENPU LYPD6 WDR19 SRGAP3 RAPGEF4 CGNL1 TRIB1 FZD6 DOCK4 GAB2 ARVCF KRT80 MYB INSYN2B CYFIP2 RERE TRDMT1 CENPE PLXNA1 RGS5 KCNH8 PLD5 MAN2A1 SERPINE2 VIP SLC44A5 ARHGAP42 GPCPD1 BRIP1 NRIP1 ITPRIPL2 TMEM38B KALRN LYST ZNF792 BBIP1 NRP2 CNTN6 PLEKHA6 SLCO4C1 ROR1 C14orf132 FAT1 ISL1 SDSL ZBTB4 PLCB1 RIOK1 HSPA4L RGS4 ARK2C CDCA7L SYT4 FEM1C RGL1 AP5Z1 TENT5A HMGB2 MBNL2 TNFRSF21 CSRP2 KIF3B DNAH7 TCP11L2 SHOX2 ETAA1 KIF21A MCM3 BNC2 SATB1 WDR62 CNKSR2 FBP2 SSX2IP NBR1 NOL4L GPRC5B ZBTB7B ISLR2 B3GNT5 PPM1E GADD45A ANKRD13A STC1 SPOCK1 E2F6 NUAK1 KIZ BMPR1B PHLDA1 TANC1 PTGER2 IGFBP4 SYNPO MSRB2 ESRRG NEMP2 CSRNP3 ARHGAP26 ZNF219 CCDC33 CNNM2 HK2 ECT2 PCDH9 CXADR PJA2 PCLO AGTPBP1 ITPR1 NEGR1 BMF GPR37 PTPRE SNX9 RECK TRAK2 LMNB2 INAVA NCF2 ARSJ CYP2R1 CDC7 ST6GALNAC5 KCTD7 HHAT NHSL3 ZEB1 PRTFDC1 TENM4 SRGAP1 ARL6 RAD18 SOX5 E2F2 KAZALD1 TNS1 SKA2 PTCH2
Column: thnov09p0986s3.xlsx-B-ALL_ISL1_targets-List_of_all_DE_genes_in_ISL1-KD_SHSY5Y_cells_associated_to_ISL1_ChIP-seq_peak_log2FoldChange_ISL1-KD_vs_ctrl_0_5_p_0_05
Caption: Supplementary table 2  Click here for additional data file

Genes (202): ECT2 NRCAM BOC RPA3 C4orf46 MCC STT3B CSRNP3 SOCS6 ERO1A ZEB1 CSRP2 PTX3 MSRB2 ATP8A1 MYB NRP2 GRM8 SDC3 MCM3 MEMO1 SESN3 TMX4 FEM1C SOD2 GPR22 ISL1 NEIL3 SERPINE2 RNASEH2B PIP4K2A SHOX2 TRAM1L1 TBC1D1 TMTC2 FRAS1 TTLL12 MBNL2 ADAMTS3 TENM3 DEPDC1 CENPU TRDMT1 HACD1 SCLT1 PRELID2 NCAPG E2F6 DIPK2A CDCA2 NEGR1 CDKN3 AKT2 KIF21A BTG3 PSIP1 PTGER2 KIF24 WDR62 PRSS35 CNKSR2 STC1 RGS5 GCDH TMEM38B ESRRG RRAS2 FAT3 MTDH TMTC3 MYLK IBTK RAD18 RPL22L1 NRXN1 UNC5C RIOK1 PPM1E KIZ KCNG1 KLHL23 MAP2K6 CDH7 SRSF2 ENOX1 LMO1 PRTFDC1 ARL6IP6 GMNN PJA2 USP13 SKA2 HASPIN LYPD6 DLC1 CTSC KDELR3 HMGB2 XRCC2 BBIP1 AGTPBP1 RRM1 HK2 HS2ST1 CDC7 RTBDN TSPAN12 DGKB NFIB LIMCH1 C1D CTBP2 GPC6 SSX2IP E2F2 STMN2 ASTE1 IGFBP4 REPS1 BORA ST6GALNAC5 CYP2R1 WDR76 MMP2 PTMA TRNAU1AP UROS MKI67 CEP135 CHRAC1 GJA1 SMCO4 ARK2C INAVA SCD CBR4 RECK LOC389831 POLR3G ROCK1 ANKRD13A FAABTP DCN LIN54 STMN1 CDCA7 TAGLN2 LMNB2 SNX9 MCM4 PRMT1 PPP2R2B GINS4 RTKN2 PCDH9 CENPE CGNL1 CCDC85C POLD3 SLC8A1 BRIP1 CDH11 CEP152 TMOD1 CDCA7L FHL1 HDGF GPRC5B NELL1 FKBP3 BET1 DNMT1 TBC1D4 KAZALD1 RAP2A SATB1 EIF3F LOX TNFAIP8 ITGA1 ETAA1 B3GNT5 TTL NEMP2 IPMK LPAR1 ARL6 TRIM2 INSM2 UBAP2L LUM FUT9 MYH10 FZD4 BMPR1B MTAP PAICS TRIB1 FKBP5 RGS4 HAUS8 EEPD1
Column: thnov09p0986s3.xlsx-C-DOWNREGULATED_targets-List_of_all_genes_DOWNREGULATED_in_ISL1-KD_SHSY5Y_cells_associated_to_ISL1_ChIP-seq_peak_log2FoldChange_ISL1-KD_vs_ctrl_-0_5_p_0_05
Caption: Supplementary table 2  Click here for additional data file

Genes (183): GRIK2 PLXNA1 SCG2 RUNX1T1 NRG1 LGR5 NOL4L POPDC2 FBXO32 BMF TENM4 C14orf132 RORA ADD3 FHIP1A TCP11L2 SYNE1 NBR1 VIP GUCY1A1 KDM6B VPS37D RARA PGF GPR37 MCF2L DENND4A SDSL HEXIM1 AP5Z1 CHGA DCP1B CYFIP2 STAT3 TANC1 SPOCK1 PTCH2 GAREM1 TENT5A PCLO CYB561 PAQR6 DUSP6 GADD45A DOCK4 PLAT WWP2 SCN2A LIF VWA5B2 KRT80 MFSD6 TOM1L2 FAXDC2 B3GNT4 SDK1 PTPRE PLD5 KCTD7 FLCN CNTN6 IER5 MAP6 SVIL ROR1 NCF2 PTCH1 SRGAP1 SGK1 NUAK1 KCNH8 NHSL3 TRIAP1 FAM89A GPCPD1 INSYN2B SPRY1 TAOK3 KIF3B ZBTB4 ITPRIPL2 EPHA6 SYT4 ARHGEF3 YPEL2 DNAI1 ACOT11 PHLDA1 RYR2 GPR68 SLC44A5 SPATA18 ZNF219 SOX5 SLCO4C1 RET DOCK5 RXRA CRTC1 NPY UBE3B ADAMTS5 NCALD KITLG RERE LRP1B PRKCE PSD3 KAT2B CDON EVPL CNNM2 GRIA2 FNIP2 EPAS1 MNT KALRN ANXA4 PLEKHG5 DOCK10 GAB2 FAT1 SRGAP3 ST6GAL2 ZBTB7B ARVCF PDGFRA RAB11FIP4 RGL2 PLCB1 CSPG4 TNS1 PSEN2 HSPA4L DNAH7 SYNPO ARSJ RELN PLCL1 AKAP6 ARAP1 PAM ARRDC3 ARHGAP42 NRIP1 VASN PHACTR2 TRAK2 CCDC33 CPEB4 PPARGC1A MAN2A1 ZBTB18 CDKN1A RGL1 PARD3B ARHGAP26 PLEKHA6 ITPR1 ANK3 RAPGEF4 SYTL1 ZNF792 FAT4 ARID3A RIMBP2 BNC2 FBLIM1 ISLR2 PDE7B WDR19 FBP2 FZD6 ARHGAP29 CRCP NCAM2 ANTXR2 SGIP1 LYST CXADR HHAT TNFRSF21 EDN2
Column: thnov09p0986s3.xlsx-D-UPREGULATED_targets-List_of_genes_UPREGULATED_in_ISL1-KD_SHSY5Y_cells_associated_to_ISL1_ChIP-seq_peak_log2FoldChange_ISL1-KD_vs_ctrl_0_5_p_0_05
Caption: Supplementary table 2  Click here for additional data file

Genes (1598): TXNDC5 NFYB CD101 HELLS CLN8 ZBED6 CKS2 TRIB1 NCAPG PPM1E SERINC3 INKA2 CLN6 BSN ABHD4 CFAP263 C15orf62 RERE FHIP1A NRG2 CNOT9 PTMA AP5B1 SKA3 FDXACB1 POLD2 TUBB NPAS1 PDZK1 LIN28B PCDHGA4 RFC5 HMGN2 FGFR1 BEGAIN CRCP FHL1 GET1-SH3BGR PLXNB2 MIB1 KIF18A MAGEA2B DEPDC1 MDH2 SEPSECS NEU1 PTGER1 RAPGEF4 RRM2B ANLN OSGIN1 HSPB7 BEND6 KLHDC8B MECP2 ANKRD45 RPS6KA1 FAM216A MEMO1 PRPS2 KIF4A SQLE LIMD1 APBB3 ZC3HAV1 MEF2A SDC3 NRG1 MBNL2 NUP54 DDR1 CCNE2 ZNF33B GPHRB MTHFD1 ZWINT DLX2 LRP10 VRK1 OPTN GRHL3 ADSS1 RFC2 MLEC CELF3 LSP1 HP1BP3 NPR1 REV3L IQCN CCNF PLD5 PIDD1 MAMDC4 KIF2C PRMT2IP ACBD7 MYBL1 C21orf58 TTK KLHL5 GRK6 KRI1 UQCRHL KIF20B TENM3 PRDM4 UEVLD CENPN CETN3 TSPAN11 UBALD2 ARHGEF3 TP73 NET1 GPNMB CCDC188 WDR4 RORA C4B_2 MAFA ROR1 SPON2 FANCE IGSF11 EMP2 ATP8A1 HDIP1 UBAP2L MFAP4 LTB4R KNSTRN ROCK1 POLR3G ARL6IP6 BPNT2 PCDHB10 SNRPN NUP35 USP2 MRPL11 SLBP SUSD6 GRM8 TMBIM6 SPC24 MSRB2 BHLHE40 CNNM2 ANAPC15 AKNA PAICS KDELR3 RHBDL1 SPATA18 ORC6 CFAP92 EPHA6 PRR3 BMF FNDC10 FEM1C VSIG10L NCAPH NPY NPC2 MIS12 ZNF41 ST6GAL2 ITGA3 OSBPL7 FAM111B KCNJ9 NOL4L FBP2 CGNL1 BBS1 GAB2 SLC7A8 BLM CHRNB2 SPEF2 SLC25A10 RGS4 PIM2 CHRD GPCPD1 MCM4 INPP5D XPC SCD5 CFAP91 SLC45A1 NEK2 FTH1 MAN2B2 SMIM13 CDC7 GRIA2 MAP6 TPRG1L PCDH9 CDKN3 TMEM38B FAT3 ZNF385D DMTN TEX15 FAABTP PMP22 PRODH PTGER2 SHANK3 NYAP1 HYDIN DNASE1 MAMSTR ARVCF MASTL ITPKB RASSF2 RSAD1 GPR62 NSD2 TNFAIP8 SACK1H LRP8 TP53INP2 MRPL18 PCMT1 SLC43A2 DHX8 RHEB TICAM2 LNPK ZCCHC7 CES2 FKBP3 KIF3B NXPH2 ARSJ PPP2R5B RGS5 NCAPG2 CSTF1 CENPI EBP GPC6 SPTSSB IGF2R CLEC18A LYST ARG2 NECAB1 DPF1 GINS1 ACSL3 DCAF6 CELSR3 WEE1 XK PDGFRB ABCD1 IBTK FBXO6 RPS6KL1 PLEKHG5 LIMCH1 EDA TNNC1 MYB PHACTR2 GJA1 CTBP2 DYNC2I2 LDHA PHLDA1 TH CHIC1 PAQR4 ANP32A YPEL2 RPL39L PPP1CC LRRCC1 TCP11L1 LNP1 RNASEH2A MTHFR CCDC33 C7 TCP11L2 NECTIN4 TFR2 UQCC6 SERPINE1 PPM1G SLC4A3 TRIM2 NUP58 TRPV2 INSM2 LOX SUV39H1 TSTD2 TNS1 TTF2 DENND6B GLRX N4BP3 IGSF9B FNDC5 GEMIN6 TNFRSF10B RENBP SMC1A POPDC2 FBP1 FNIP2 ZNF691 FGF1 E2F5 ETAA1 IDH2 PSIP1 NACC2 SMARCA1 GSTM3 DYRK1B MYH10 HDGF PLXNA1 FOXD4 SATB2 CENPV NONO MZT1 MIS18BP1 VPS13C MEAK7 H2AC6 FBXO43 WDHD1 IMPACT CSRNP3 INPP1 SEH1L WDR81 C5orf22 LSMEM1 KNTC1 CIP2A NHP2 KYAT3 DNMT3B ANP32E ENDOG BIRC5 IQGAP3 KPNA3 CEBPA PLK1 E2F2 MDC1 RIMBP2 AVL9 MACIR CMC4 ZNF558 CXADR EPB41L2 IP6K3 STAT5B ATG4C PFKFB2 TSC1 TMEM86B CHRAC1 FOXO4 H2BC9 TIPRL ST3GAL4 YY1 SCX ARHGAP29 LPAR1 PUDP ESPNL MAST4 PKNOX1 ZNF23 NOA1 FAT4 CHGA RNASEH2B AKT2 SAE1 DARS2 TNFRSF21 UBE2S DEK SEMA4B NCAPD3 PYROXD2 PARP10 CDR2 CTIF MMP2 RTBDN TMTC3 IQCE LYSMD3 SAT2 NCKAP5L SDK1 ROM1 COCH RAB6D RAD51AP1 TK1 ZFHX2 POGLUT3 CDKL2 PPHLN1 DUT IPMK PRSS56 ZNF30 SIGLEC14 CENPM VEPH1 YEATS4 SYT4 TP53AIP1 CTPS1 KARS1 MTAP POM121C MAPK8IP3 SVIP CCNB1 ZNF219 PCDHA4 KMT5A CYP4F3 DOCK3 MAP1LC3A TDRP POLR1F TUBG1 NTAN1 GINS2 CDC25C PLIN4 SESN1 TCF19 FAM89A ANKRA2 ITPRIPL2 C1D ARHGEF10 NAA50 EEPD1 CRK EXOSC1 FBXO32 MMS22L CCDC85C CCNB1IP1 PSD3 HSD17B14 KLF2 PNCK ADAM11 ALOX12 STMN1 CYP4F2 COTL1 AEBP1 TMEM278 ZFYVE26 ENOSF1 ZNF184 SFXN2 PBK TCEAL5 GADD45A LRP1 GINS3 TYRO3 SUCLA2 PRC1 PCLAF MBD5 RAD51 GPATCH4 TUBB4B PER1 GAA ZMAT3 NHSL3 CDK2 GAREM1 B3GNT5 SNX9 ZNF83 TAGLN PHLDA3 SLC41A1 SMCO4 DENND4A PRR11 TRIM22 CDKN2A SPOCK1 C9orf40 POLD3 RNF157 SLC20A1 DNAI1 SLC25A11 ZDHHC14 SPTB ANKRD13A SNX5 PLEKHA2 PCDHA11 DCP1B ZDHHC11 SVIL KIF21A PPARG PCDH7 ANKEF1 GOLGB1 ZNF180 IGSF3 LYSMD2 ADD3 BARD1 REEP2 MIB2 SMC4 FAM43A FUT9 KDM6B PDS5A ENOX1 CEND1 CPEB4 PTBP3 NRP2 B3GNT8 CNGB1 KTN1 NBPF6 BRIP1 SAPCD2 TP53INP1 MCM8 ZSWIM4 CYSTM1 APBA1 C4orf46 TRAM1L1 MGAM PERP TMX4 SRGAP2B REPS1 TNFAIP2 NCALD LEF1 PAQR6 SNN THSD4 MTA2 CNN1 TFPT PCNX2 PDE11A NRARP ZNF93 SOD2 SAMD14 BAX HAUS8 CYP2R1 SLC38A6 UNC93B1 NDRG2 HAUS1 ZNF664 DLGAP5 HSPB8 BBC3 TUBA1C ARRDC3 CPNE2 HNRNPD TBC1D1 DOCK2 DBF4 MCMBP RANBP1 OCIAD1 MXD3 RNF121 XTBD1 RSPH4A ZNF727 DFFA STAT3 TMEM80 SNTA1 BIVM ZNF100 PMF1-BGLAP NRF1 ARHGAP42 ZXDA POP7 CIART CACFD1 UBE2T FBXO5 CDK1 FBXO22 HID1 CLSPN BID RHBDF1 TAGLN2 MCM5 RAB40C ABTB2 PLAT ITGB3BP NETO2 CDCA7 ACAT2 B3GNT4 KLHL23 PODN RACGAP1 SDSL ADAMTS5 CDCA4 HS1BP3 RAC3 INCENP GPRIN1 H2AX HMGB3 EXO1 UCP2 PAM PTTG1 LTB4R2 PKP4 LURAP1L SESN3 DOCK10 GALNT4 UROS PRIM2 DTYMK AJM1 PTCD1 C5 NCAM2 GBA2 NR4A3 SLC44A5 SSX2IP EIF3F UHMK1 HEATR5A SERPINE2 DTL AS3MT TAFA3 TMEM160 TLCD4 SHROOM3 RFC4 LRRC20 COL9A3 ACOT11 DSN1 MNT GPRIN3 ARIH1 CCDC184 DIAPH3 KCNH8 CENPQ GPR22 PLXNB1 RECK ANKLE1 KIAA1671 PRKCE TSPOAP1 THAP10 CLBA1 FUOM UPP1 INAVA RNF130 POLA1 CYSRT1 PODNL1 NR4A1 EPHA2 SKA1 RASAL2 KIF14 LCOR ELMOD2 SRGAP1 REM2 GGN RUSC1 VMP1 TENT5A CLCN7 CBLN2 AKAP6 PLEKHA6 AJUBA GPR68 IGFBP4 REEP4 KIAA0319L MYCT1 BIN3 TLE5 ZC3H18 LRRC37A ST6GALNAC5 TOM1L2 NASP GPR37 VWA7 ZEB1 PTCH2 MXD1 ARK2C HIRIP3 TTC21A SOCS6 DCUN1D4 WDR76 CDCA2 CHEK1 KAT2B SCD PIP4K2A LSM6 LMLN ANKRD26 ZNF844 MPZ SYNGR3 MFSD6 FANCD2 AHNAK2 PC FANCI AP5Z1 DGKB GSR SMC6 WWP2 RBM3 DNMT1 SGO1 DNHD1 IFT25 POLQ CENPH BRCA1 CHAF1A CYB561 RNF208 TMEM97 MYO19 PARP2 CEP135 MGRN1 SYNJ2BP ARHGDIB BRCA2 HMCN1 SLC4A7 SLC25A40 SKA2 PLCL1 ZNF883 LRP1B TIPIN FARSA CDKN2C SIDT2 PLCL2 NRIP1 NBR1 KCTD7 RAB27A GOLGA6L1 SLITRK5 FZD6 DIXDC1 DNAH7 ITGA1 PDK4 DEPDC1B CDH7 TTBK1 FBXO44 ZBTB7B ANP32B UNC5C GAS6 GUCY1A1 ZNF275 ENDOV CENPA C14orf132 KIF5A NUSAP1 RYR2 RMI1 TMOD1 NFIB SPRY1 CCNA2 SCLT1 SFXN4 FOSL1 FZD4 ADD2 ASPDH ACY1 TMCO6 CDCA8 SESN2 SGIP1 NEGR1 BORCS8-MEF2B BAG2 HSD17B8 TUBA1B PARPBP UHRF1 RRAGC MPP4 QSER1 SERPING1 BOK MUC1 NXT1 DUSP4 ALDH1L2 HAUS4 RRAGD TRIP13 KIF24 PLA2G4C TSPAN12 FKBP5 GOLGA6L22 MKI67 CTNNAL1 PRTFDC1 NEIL3 ACBD5 RUNX1T1 FLCN ARMCX1 FXYD6 ZRANB3 SYNPO KIF23 LASP1 SYTL1 PJA2 SLC29A2 CENPF STON1-GTF2A1L FIRRM HERC3 YPEL3 PARD3B CCDC191 MSANTD3-TMEFF1 FAIM2 LSM4 ANTXR2 CKAP2 MTDH DPY19L1 XPNPEP2 HHAT CRTC1 DOCK4 SLC8A1 ELOVL5 TYMS VIP PDXP CCNJ BET1 IRX3 ARHGEF39 NOTCH1 TSSK3 CASP8AP2 KIF11 ERO1A INTS7 TAOK3 TMEM256 PIMREG DCN RAB11FIP4 PHF5A STK26 DUX4 GPR137C PGF HSDL1 CEP57L1 STC1 EPAS1 MLST8 CALCOCO1 RPP25 SNPH KIAA1217 TUBB2B MCM6 ERN1 FMNL1 KIF20A PCDHGA6 CAPN6 MLH1 ORAI3 BOC NUDCD1 RELT GNB4 SOX5 NUCKS1 CARNMT1 ARC PLP2 CRLS1 KALRN HMGXB4 PLK4 TFAP4 GGH AURKA CHAF1B TOE1 CENPE BBS12 NRIP2 ADAMTSL2 HMGN5 SYNRG SNURF CDC6 WDR19 HASPIN NDUFAF3 NUCB2 CEP68 ORC1 TPST1 ETNK2 TBC1D22B CILK1 LIAT1 FADS2 LRR1 ELOVL2 MUC19 POC1A TRNAU1AP MBD2 STT3B MYO10 NUF2 ANXA4 DOCK5 PDE7B SHC1 MAP3K21 HMMR E2F1 ANKRD65 TBC1D4 TMEM181 EOGT C5orf34 CPXM1 PTX3 MCM7 NRGN TTLL4 BNC2 L1CAM NUPR1 MAP2K6 ZIC5 KCNG1 SLC1A4 WDR31 CLASP2 SLC25A42 PGP RAD54L BICC1 NELL1 TRDMT1 ATP1B2 UBE2Q2 CLCN4 MBNL3 ARAP1 SGO2 EIF2S1 GJC2 UAP1L1 NUDT11 POLR3K RPA3 HSPA13 TMEM150A LYAR TEDC1 TM9SF4 PTPRE H2BC21 ELP4 DRAM1 ARHGAP11A CCNB2 DHFR INSYN2A LMNB1 SHOX2 NUP210 RPS6KA6 CSE1L MCHR1 NDC80 SPC25 SERPINB8 RGL2 TMEM106C CDCA5 VAT1 MAP1B SMC2 DOCK6 FRAS1 GEN1 PATJ BCKDK PALM3 SYNE1 IER5 CHAC2 HMOX1 TRAK1 SEMA4G GDF15 TRIM4 OXCT1 BORA SHTN1 NINJ1 FURIN CKS1B POLE2 CDT1 CDK2AP1 ALKBH8 SQSTM1 MTBP HK2 KCNC1 TMEM151A KIZ CHEK2 HJURP PPARGC1A RTKN2 RAP2A GRIK2 C1QL4 PSRC1 ZNF90 PPP2R3B DCAF12 NRM RAB36 NRCAM TOP2A FKBP9 MTRF1 DGLUCY RPS27L BBIP1 STMN2 BUB1B XRCC3 TRIM39-RPP21 ABCA7 HACD1 POLA2 POU3F1 ZBTB4 STIL RAB13 LGR5 DNM3 INSYN2B PPARA SRSF7 TIMELESS SDC2 LMNB2 ARL6 MAP2K1 PCNA PRSS35 POLE LOC389831 NRP1 AHNAK C12orf76 RRM2 MVP CEP152 ME2 TTLL12 CMBL PNMA2 GNG4 DNAL4 SPRYD3 PEX6 CDCA3 IQGAP1 CENPO BUB1 TEAD4 GBP2 RHOG RRM1 MUC13 CBR3 NDC1 CDON SLC37A4 SPRED3 GABPB1 CBX3 METRNL GPX8 APOC1 LIF MET CDH11 MND1 LRCH2 LBR TRIM5 HAUS7 MACROH2A2 EZH2 BEND3 ARPC5L SRSF2 KLF3 SATB1 HMG20B ECT2 CNTN6 CYFIP2 DDIAS PRPS1 PHF19 PLCB1 ITPR1 ATAD2 MAST2 PGRMC1 ZZEF1 MCM10 POLH NPFFR2 YOD1 GABARAPL1 KIF15 ABAT ZNF329 LRFN1 BLOC1S6 GINS4 ASF1B ACER2 CEP85L ADI1 JAM2 TENM4 NARS1 DUSP6 BCL3 CCNE1 PPP1CA TSNARE1 CHPT1 SLC18A3 TRIAP1 FBLIM1 VASN TMSB15A FBLN1 UBE2N CARHSP1 TGFBR1 SERTAD2 KLHL8 SCG2 ANKRD18B SEMA6C TICRR PDIA6 PROS1 CREBRF CENPK TTYH3 CA12 VPS37D LZIC TPX2 CLSTN3 FAXDC2 PRIM1 PLCD3 PRKD2 FBXO10 XRCC2 UBE2C MLLT3 DMPK ERP44 ACP5 E2F6 USP1 ANK3 POFUT4 HPRT1 AEN SH3TC1 RARA ASCC3 YPEL4 GLO1 LIN54 SRD5A3 MINDY2 VWA5B2 LMNA ACTA2 ZNF880 GAS2L3 RFC3 GPRC5B POC1B-GALNT4 NUDT21 S100A4 CUL9 TONSL CPEB1 FDXR ANKIB1 PLK2 MATN2 HOXC13 MCC HMGB1 SYNGR4 DDI2 KRT80 NUDT8 PTCH1 TOMM34 ZNF286A ULK1 SNAI2 TMEM131L EMC9 RBBP8 GTSE1 MYLK2 DNAH1 ITGB8 CKAP2L MGST1 PCDHA12 RPL17-C18orf32 SIX4 TBCEL SCRN1 MARK1 ARHGEF4 AGRN PDGFRA RET CSRP2 GLS2 SMIM14 GMNN TNFRSF14 BCLAF3 TANC1 ESCO2 EIF4EBP1 ESRRG RIOK1 GCDH NATD1 ZSWIM8 CORO7-PAM16 JADE1 TENT4B CLEC18C ISL1 STK36 CENPU CDK20 PAXX ZNF862 TTL TREX2 GMCL1 SEC31B SH3BGR EDNRB PIK3IP1 HEXIM1 GPSM2 SRGAP3 ISG20 GNG2 WFIKKN2 FANCG RAB22A USP13 CDK5R2 RPL22L1 EDA2R ADAMTS12 FAH EVPL CAP2 MELK IPO5 CARMIL1 ATAD5 ZNF564 RMI2 NECTIN3 YTHDF2 EGLN1 PRMT9 CDC20 RAD54B FRMPD2 KAT5 PTP4A2 CBR4 RNF39 ADAP1 APOBEC3C ADAMTS3 CNKSR2 PPDPF ZNF367 GLCE MAN2A1 PPP3CA CFL2 BMPR1B ARHGAP26 SETD7 SP6 PSEN2 PAPSS2 SASS6 SACK1D NUAK1 RAB15 KANK3 BDKRB2 PTPRCAP PTGES3L-AARSD1 UBE3B ABCA2 MEGF8 MYC FAT1 SLC44A2 PCLO SLCO4C1 PBRM1 GAL3ST4 SCN2A TMEM63B DSCC1 HS2ST1 ZDHHC1 DHCR24 CENPT MYO5A MUC2 PLXNB3 HIPK1 LMTK3 TRA2B SLC35F2 KNDC1 BTG3 PCDHA8 AUNIP SHMT1 ISCU NYNRIN CDC25A KAZALD1 SUMO2 NRXN1 TMEM8B PMEL DLC1 EFEMP2 DNA2 SOX2 PCDH1 E2F8 MAPK11 YAE1 EFNB1 GNS TMTC2 UGCG CMSS1 LLGL2 ARID3A MCCC1 COX11 MPI TMEM151B MRPL33 KPNA2 ZNF737 CSPG4 ZIC2 SGK1 CYBRD1 RAD18 ADIPOR2 PBXIP1 DCLRE1A PRELID2 CIMAP3 UNC13D NUDT4 GTF2IRD2B MYLK EPPK1 FAM78A RUMY3 TXNDC12 STK38L HMGB2 DMWD TRAK2 BTG2 SNX6 POLD1 RELN EME1 ARPC4-TTLL3 DNAI3 PEBP1 SSC5D ZNF792 RAB11FIP2 TMPO PLK3 SLC36A4 ASIC1 H2AZ1 KIFC1 RRAS2 TACC3 DNAJB4 PPP2R2B ANKRD46 CDKN1A PCYT2 LMO1 GMPS DIPK2A TAF10 AGPAT5 CX3CL1 AOC2 KITLG ILKAP JUP PTGIR NUDT15 SPAG5 PCDHGA5 CNRIP1 CDC45 SNRPG PAXIP1 CDCA7L AGTPBP1 ERCC6L TNFRSF25 RXRA RDH10 RGS19 PCDHGA1 PCDHB9 SIRT2 HLA-C KLHL24 CTSC NEMP2 HSPA4L PRMT1 OIP5 PDE4C PIP4P2 SRC RNASE4 USP51 WDR62 KATNIP CREG1 MROH1 PPP1R15A CFAP126 TGM1 FZD3 RGMB MCF2L ZGRF1 NSL1 SMS ZBTB18 DNAJB2 RGL1 ATF5 NCF2 TSPAN13 ISLR2 ASTE1 CEL PXN EDN2 ZWILCH AZIN1 CEP55 ZNF326 LYPD6 KIF22 ETNK1 MCM3 LUM PRKAB2 NLRP1 MCM2 CEP128 ZIC1
Column: thnov09p0986s2.xlsx-B_-_ALL_DE_Genes-List_of_DE_genes_in_Isl1_KD_SH-SY5Y_cells_log2FoldChange_ISL1-KD_vs_ctrl_0_5_p_0_05
Caption: Supplementary table 1  Click here for additional data file

Genes (931): NUDCD1 TTLL4 NXPH2 CDC25C FANCI OCIAD1 HPRT1 SUMO2 DLC1 UNC93B1 NUCKS1 BIRC5 CCNB2 FAM216A CKS1B WEE1 CASP8AP2 DPF1 CCDC85C ZDHHC14 MDH2 KIF11 C4orf46 NHP2 DYNC2I2 ZNF100 STT3B SLC37A4 BOC MYO5A ZNF83 UQCRHL TRNAU1AP DNMT3B MTRF1 CLASP2 CIP2A PPP1CA CKAP2L NCAPG CEP55 SATB1 CDCA5 EXOSC1 RAC3 MYBL1 TUBB PRMT2IP SVIP CTSC POLQ SLC1A4 NCAPD3 DARS2 PSIP1 EMP2 SMC4 ZWINT ATAD5 TPX2 UBE2Q2 KIF4A MASTL B3GNT5 POLA2 BARD1 NUDT11 COX11 SNRPG MBD2 H2BC9 ERCC6L ZNF30 FBXO43 TBC1D4 CDCA7L ZIC1 FHL1 GPC6 ZWILCH GJA1 TMEM256 KIF23 NTAN1 ACAT2 STK26 SLC20A1 MCM2 CEP135 GAS2L3 PRR3 PHF19 MFAP4 CCNB1IP1 FTH1 MTHFD1 LSM6 PRELID2 TRIP13 RNASE4 EIF2S1 PRMT1 ST3GAL4 CTBP2 KLHL8 CRLS1 BRCA1 PRPS2 DHFR PPP3CA IGFBP4 TMBIM6 VSIG10L STC1 IRX3 HSDL1 LRR1 ZNF90 PTX3 CGNL1 GPHRB GSR GEMIN6 C1D GPSM2 OIP5 FAM111B HASPIN NEIL3 SEPSECS IQGAP3 TRIM2 LSM4 HMGN2 CDR2 SLC18A3 LASP1 GEN1 SRGAP2B SRSF7 ARPC5L KAZALD1 ALKBH8 TACC3 MMP2 CENPN MRPL18 ARHGEF4 AGPAT5 XK PRSS35 NELL1 TTK ZNF385D TMEM106C FUOM RIOK1 LUM PGRMC1 RGS4 SFXN4 UNC5C SDC3 CDC6 FXYD6 NDC1 GINS2 CEP68 TRDMT1 FEM1C LIN54 MKI67 NECTIN3 RAD54L POLR3K SLC25A10 MTBP YAE1 CCNE2 ANLN CENPI LDHA BMPR1B ZNF664 RELT FZD3 HAUS7 SGO1 VEPH1 BAG2 E2F5 C5orf22 TFAP4 CDK1 SOX2 CENPA CYBRD1 SERPING1 ZNF184 SLC35F2 CHAF1B TUBA1B CCNA2 MYH10 CDC45 CEP152 DFFA C21orf58 ARL6IP6 ANKRD13A ENOX1 CHEK1 EXO1 MPI DLGAP5 TIPIN DBF4 CPXM1 RRAS2 WDR4 PJA2 LRRCC1 PAQR4 RNF121 KIF22 BID GPATCH4 PKNOX1 RASSF2 SMC6 TRAK1 EBP C7 ZGRF1 EZH2 ECT2 CYP2R1 MYC MAST2 CEP57L1 ETNK1 MYLK TAGLN2 CHAF1A MND1 CARHSP1 BUB1B NUDT4 HAUS4 CDH11 PRIM2 ELOVL2 RNF130 NUP35 NRM CENPQ GINS1 SACK1D BET1 RECK KIF18A TCEAL5 CBR3 ETAA1 INCENP DCN MSANTD3-TMEFF1 LYPD6 NEMP2 STMN1 UQCC6 CMC4 C9orf40 TBC1D1 PPM1E PTMA MLST8 RASAL2 COTL1 NUSAP1 IPO5 COCH ESCO2 ETNK2 SOD2 PERP CENPM ELMOD2 FGFR1 KDELR3 VRK1 NUDT8 LYSMD3 SNURF ZNF93 PLP2 KIF2C HIRIP3 NDRG2 KARS1 SGO2 TRA2B NSD2 MDC1 PIP4K2A CENPF CLN6 CTNNAL1 PCNA FRAS1 TNFAIP8 H2AZ1 ZNF329 KIFC1 SHMT1 GCDH TMX4 CDCA8 TSPAN13 ANP32E MGST1 POLD1 CENPV MAMSTR FANCG LNPK ASTE1 SHOX2 PRIM1 PAXIP1 CSRP2 EDA PBK MYLK2 CENPO IFT25 GOLGA6L22 ANP32B CDCA3 MCC OXCT1 PTGER2 MYB HMMR ANKLE1 TMCO6 FANCD2 ZNF23 EIF4EBP1 SLBP RAB15 LIMD1 RAD51 LRRC20 TXNDC12 WDHD1 SMCO4 MCM4 ARL6 FAT3 NUCB2 GPRC5B FARSA SPTSSB SSX2IP ME2 STAT5B ADIPOR2 BTG3 KIF24 LMO1 KNTC1 TM9SF4 HK2 PLK1 DCAF12 HMGB2 UGCG RGS19 DPY19L1 HDGF SMC2 HAUS1 DDIAS IPMK DSN1 CDT1 E2F6 PBRM1 GINS3 KIF20A UBE2C PAICS RFC2 RANBP1 BEND3 CDK2AP1 TTLL12 ALDH1L2 KLF2 CDKN3 KYAT3 AGTPBP1 AURKA SYNJ2BP GSTM3 BCKDK ANKRD18B C1QL4 PARPBP GPR22 DCAF6 LOC389831 SPAG5 TLCD4 RUMY3 KNSTRN GPR137C ANKRD46 POGLUT3 PMF1-BGLAP TK1 GLO1 LOX CDCA4 MCM8 GET1-SH3BGR DTYMK THAP10 TGFBR1 GTSE1 XPNPEP2 ABTB2 NDUFAF3 PTBP3 CNKSR2 SPC24 CENPU NRCAM MLLT3 EFEMP2 STIL DDI2 STK38L ADI1 POLR1F ELP4 NPAS1 MIS12 APOC1 PRMT9 NCAPG2 FNDC10 PPP2R2B HNRNPD UBE2T CETN3 PSRC1 WDR76 CTPS1 NETO2 PPP1CC NFIB GPX8 TIPRL CEP128 E2F8 CDCA2 KRI1 ZC3H18 HERC3 RFC5 GGH TMEM181 CHPT1 NDC80 TENT4B TLE5 TUBA1C MZT1 ZCCHC7 RAP2A UCP2 FDXACB1 HSD17B8 CILK1 NXT1 KLHL23 BEND6 DEPDC1 RPS6KA1 POP7 CRK HACD1 TIMELESS DSCC1 MYO19 XTBD1 PDS5A ORC6 CDH7 BUB1 SAE1 ZNF41 SERPINE2 SNTA1 MET POLA1 NUP210 USP13 INTS7 RRM1 ANP32A MBNL3 RNF157 CNRIP1 TYMS KLHL5 IQGAP1 SUCLA2 CDKN2A ILKAP CBR4 TSPAN12 BRIP1 SOCS6 FZD4 BIVM SNX9 DEPDC1B MCM7 TTL GMPS LRP8 H2AX CENPK RACGAP1 YEATS4 ADD2 CKAP2 ZEB1 C5 SIX4 MLH1 NRARP ATF5 SLC29A2 ANAPC15 POLE2 AKT2 TOMM34 LMNB1 AZIN1 MCM5 KIZ PPM1G LYAR KIAA0319L PPDPF RSAD1 LPAR1 TBC1D22B DGKB CCNB1 RMI1 TMEM160 CHAC2 ZC3HAV1 POLD2 EPB41L2 NUP58 MACROH2A2 CAPN6 PKP4 KMT5A BIN3 LIN28B USP1 AKNA NUDT21 DNMT1 BLM ASF1B DIPK2A FUT9 NRP2 TMEM131L UHRF1 CARNMT1 PRTFDC1 HLA-C GNB4 TEX15 RAB40C SRSF2 PCMT1 E2F1 CLSPN TMOD1 KIF15 IGSF3 SAPCD2 PLK4 CREG1 TRAM1L1 AEBP1 TOE1 CSTF1 ZNF691 PDIA6 FKBP9 RAD54B GRM8 ITGA1 RPP25 TMPO HP1BP3 RTKN2 MAP2K1 PRR11 ARHGEF39 NAA50 RRM2 DUT KIF20B ZNF367 NUF2 SNRPN ZNF880 MLEC GMNN SLC25A11 UBE2S NEK2 KCNG1 TCF19 ATP1B2 EMC9 ISL1 TAGLN TICAM2 MEMO1 GPRIN1 ZNF883 RAB11FIP2 HMGB1 TEAD4 FBXO5 SHTN1 UEVLD TP73 ARG2 NCAPH NET1 ZIC5 RGS5 ZRANB3 ADAM11 SERINC3 HAUS8 GNG4 CCNJ CNN1 RAB27A TENM3 SUV39H1 MTA2 RTBDN AUNIP CENPT EIF3F S100A4 MCM6 TFR2 SETD7 CENPH RBM3 UBAP2L SMS ELOVL5 TMEM151B TNNC1 NFYB QSER1 FAABTP KTN1 GABPB1 TONSL ESRRG HMGXB4 TAF10 ENOSF1 ACSL3 ADAMTS12 ADSS1 ERO1A KPNA3 MRPL33 FKBP3 CDK2 CDKN2C POLE USP51 LYSMD2 UBE2N XRCC3 CMSS1 MAP3K21 PPHLN1 NASP ARHGEF10 BICC1 SRD5A3 PNMA2 NRF1 JADE1 CPNE2 POLD3 DNA2 SLC25A40 E2F2 ROCK1 ST6GALNAC5 LMNB2 BBIP1 EGLN1 ADAMTS3 SMARCA1 TYRO3 PGP BORCS8-MEF2B NONO PAXX PC MELK HELLS PMEL MSRB2 DCLRE1A SCLT1 SMC1A HDIP1 GINS4 LNP1 ZNF275 ORC1 IMPACT FKBP5 RAD51AP1 PRPS1 FANCE EEPD1 PCDH9 YOD1 PTP4A2 WDR62 HMGB3 NUP54 HMG20B TMSB15A SEH1L NPFFR2 PARP2 MCM3 FAH RAB13 SCRN1 LEF1 INSM2 NRGN MARK1 KPNA2 MRPL11 HS2ST1 SNX5 SLC41A1 RPA3 PRC1 DEK SNX6 ACBD7 TICRR ACY1 XRCC2 HJURP MAP2K6 PALM3 DTL RFC3 NECAB1 RHOG CFL2 RPL22L1 PEBP1 TTF2 CCNF KIF14 MTAP TUBB4B SYNGR4 SERTAD2 GRK6 VMP1 NUDT15 RNASEH2A SKA1 SASS6 RNASEH2B PCLAF MINDY2 CNOT9 ASPDH TUBB2B RHEB FBLN1 ZNF326 MXD1 LRFN1 KIF21A DIAPH3 TMEM97 ZNF180 UBALD2 GMCL1 HIPK1 YTHDF2 TMEM38B BPNT2 SQLE CDC20 ARK2C MTDH CKS2 MCMBP CSE1L KAT5 SLC8A1 SFXN2 PAPSS2 SLITRK5 HMGN5 PIMREG SMIM13 NRXN1 ZIC2 MBNL2 PTTG1 MEF2A ARHGAP11A CCNE1 TMTC3 HSPA13 MACIR MMS22L MIS18BP1 NOA1 LRCH2 GALNT4 CHEK2 TXNDC5 DHCR24 MAP1B ZNF286A REPS1 PDK4 SESN3 BORA SKA3 SLC4A7 C5orf34 LBR MXD3 ITGB3BP RMI2 SCD5 TRIB1 MCM10 RFC4 ATAD2 RPL39L PPP2R3B EME1 PUDP NARS1 RBBP8 MIB1 TUBG1 ATG4C SLC36A4 UROS LZIC ERP44 SCD ENDOG CDC7 SPC25 DHX8 ATP8A1 IDH2 CHRAC1 RAD18 AS3MT DCUN1D4 SKA2 IBTK ARIH1 NEGR1 TMTC2 BRCA2 PDXP NSL1 REEP4 CDC25A POC1A GLCE JAM2 TOP2A TEDC1 PHF5A CDCA7 INAVA POLR3G CENPE FIRRM CSRNP3 CBX3 FADS2 ANKRD26 STMN2 YY1 LIMCH1
Column: thnov09p0986s2.xlsx-C_-_Downregulated_Genes-List_of_DOWNREGULATED_genes_in_Isl1_KD_SH-SY5Y_cells_log2FoldChange_ISL1-KD_vs_ctrl_-0_5_p_0_05
Caption: Supplementary table 1  Click here for additional data file

Paper: PMC6401405 (part 1 of 2)
